Source: Rummagene, which extracts columns of genes from supplementary tables. Genes are given as human symbols even where the study used another organism, and not in the table's order.

Genes (21): PDYN CDH8 NCAN CLSTN1 KIAA1549L NEFM VGF OMG PIK3IP1 CHL1 ITIH1 VWC2L PAM NPTXR BCAN LRG1 TPP1 RPH3A TNR TARDBP TMEM132D
Column: 40035_2020_Article_198.nxml--Short_name; 40035_2020_198_MOESM1_ESM.docx-1-Short_name
Caption: Comparisons were also made for each protein separately (n = 70), illustrated in Fig. **2**  List of proteins with significant differences in protein profiles. Sorted by p-values for comparison of bvFTD and NC (lowest to highest)VGFTN-RNPTXRTMEM132DPDYNNCANCLSTN1CDH8CHL1RPH3APAMNP1VWC2LTPP-1APLP-1ApoA-INF-MLRGACTKIAA1549LITI-HC1OMGNr-CAMTDP-43BEHABPIK3IP1

Genes (54): CADM2 CHL1 MBP LRRC4B MOG PIK3IP1 ERMN NPTXR SELENOP NEFM IGFBP6 PEBP1 IL1RAPL1 RNF175 REEP2 AMPH FGA NCAN CEND1 BASP1 LRG1 ECM1 CACNA2D1 RPH3A TARDBP CLSTN1 SNCB ITIH1 IL6ST GAP43 SEMA7A BCAN VGF POMC GRN AFM OMG KIAA0319 TPP1 C9 DDAH1 VWC2L PAM CD14 TMEM132D ICOSLG CDH8 MEGF10 TNR PDYN ABAT KIAA1549L VASN NFASC
Column: 40035_2020_198_MOESM1_ESM.docx-0-Short_name
Caption: CSF sampling. Detailed information about patient recruitment and sample collection can be found in **Supplementary Materials and Methods**  Additional file 1: Supplementary Table 1. List of 70 proteins included in statistical analysis. Sorted by p-value (lowest to highest). Supplementary Table 2.P-values of age effect from generalized linear models. Sorted by order of Table 2. Supplementary Table 3. Table of unadjusted p-values for group separations in the second cohort. Sorted by order of Table 2. Supplementary Table 4. Antibodies used for development of NF-M sandwich assay

Genes (22): TPP1 VWC2L LRG1 ITIH1 VGF NPTXR CLSTN1 OMG NEFM TNR KIAA1549L CDH8 PAM PDYN BCAN PIK3IP1 TMEM132D CHL1 TARDBP C9 NCAN RPH3A
Column: 40035_2020_198_MOESM1_ESM.docx-2-Short_name

Paper: PMC7310563
